Source: Rummagene, which extracts columns of genes from supplementary tables. Genes are given as human symbols even where the study used another organism, and not in the table's order.

Genes (6): EZH2 HDAC1 HDAC2 SIRT1 SMARCA4 TP53
Column: 41598_2025_Article_11178.nxml-Table_1-Core_targets

Genes (132): ABCB1 ACE ACLY ADAMTS4 ADAMTS5 ADORA2A ADORA3 AGTR1 ALOX5 BRAF BRD1 BRD2 BRD3 BRD4 BRPF3 BRWD1 CAPN2 CARM1 CBX1 CBX3 CBX5 CDK2 CMA1 CRBN CRHR1 CS CSF1R CSNK1D CTNNB1 CTSB CTSF CTSK CTSL CTSS CYP3A4 DCAF11 DDB1 DNMT1 DNMT3A DNMT3B DOT1L EGFR ELANE EP300 EZH2 F10 HDAC1 HDAC10 HDAC2 HDAC4 HDAC7 HDAC8 HDAC9 HEXA HEXD HIF1A HTR1A KAT5 KDM1A KDM2A KDM4B KDM6A KDM6B KMT2D KMT5A MAOA MAPK1 MAPK14 MDM2 MECP2 MEN1 MET MMP2 MMP3 MMP9 NAGLU NCOA3 NCOR2 NCSTN NR1I2 NSD1 NSD2 OPRK1 PARP1 PARP10 PBRM1 PDE4D PDK4 PIK3CA PIN1 PKD2 PPARG PPIA PPM1A PPP1CC PRCP PRKAA1 PRKAB1 PRKCA PRKCD PRKCH PRMT1 PRMT5 PTK2B RBBP4 RBBP7 RCOR1 SCN9A SETD2 SETDB1 SIRT1 SIRT2 SIRT6 SIRT7 SLC2A1 SLC2A2 SMARCA4 STAT3 SUV39H1 SYK TACR1 TAS1R2 TNKS TP53 TRIM24 TSPO TXNRD1 UHRF1 WDR48 XIAP YEATS4 ZMYND8
Column: 41598_2025_11178_MOESM1_ESM.xlsx-Supplementary_Table_1-Supplementary_Table_1_The_intersection_targets_of_ATBC_and_OA

Paper: PMC12339750
